Source: Rummagene, which extracts columns of genes from supplementary tables. Genes are given as human symbols even where the study used another organism, and not in the table's order.

Genes (788): ABCA1, ABCB1, ABCC4, ABCC5, ABCG1, ABHD17C, ABHD3, ABR, ABTB3, ACSL4, ACSM3, ACTB, ACTG1, ACTN1, ADAM28, ADARB2, ADGRE2, ADGRE5, AFF3, AHCYL2, AHNAK, AHR, AKAP12, AKAP13, AKR1C3, ALCAM, ALDH1A1, AMMECR1, ANGPT1, ANGPT2, ANKH, ANP32E, ANTXR2, ANXA1, ANXA2, AOAH, APP, AREG, ARHGAP10, ARHGAP11A, ARHGAP11B, ARHGAP25, ARHGAP26, ARHGAP32, ARHGAP42, ARID5B, ARL15, ARL4C, ARL6IP1, ARSI, ASAP1, ATAD2, ATAD5, ATF3, ATF7IP2, ATP10A, ATP11A, ATP2B1, ATP2C1, ATP5IF1, ATP5MC1, ATP5MC3, ATP8B4, AUTS2, AVP, BAALC, BACH2, BAHCC1, BANK1, BARD1, BASP1, BBS9, BCAR3, BCL2, BHLHE40, BID, BLK, BLM, BLNK, BLVRB, BMP2K, BOLA3, BRCA2, BRIP1, BTG2, C12orf75, C1QBP, C1QTNF4, CABLES1, CACNB2, CACYBP, CALCRL, CALM2, CALN1, CALR, CAMK1D, CAMKMT, CARD11, CASK, CAST, CAT, CCDC200, CCDC50, CCDC7, CCND3, CCSER1, CCT5, CCT6A, CD22, CD44, CD48, CD52, CD63, CD69, CD74, CD79A, CD79B, CD83, CD96, CDC42BPA, CDCA4, CDH2, CDK4, CDKN2D, CDR2, CDT1, CELF2, CEMIP, CENPE, CENPF, CENPH, CENPK, CENPN, CENPP, CENPU, CENPW, CENPX, CEP112, CEP128, CEP152, CHAF1A, CHEK1, CHST11, CIITA, CIP2A, CITED2, CITED4, CKS1B, CKS2, CLEC11A, CLSPN, CMTM8, COBLL1, COL24A1, COL5A1, CORO1A, CPPED1, CPQ, CRACD, CRADD, CRIM1, CRIP1, CRYBG1, CSF3R, CSGALNACT1, CSKMT, CST3, CTDSPL, CTNNAL1, CTNNBL1, CUBN, CXCR4, CYBA, CYGB, CYRIA, CYTH3, CYTH4, CYTL1, DAAM1, DACH1, DAD1, DAPP1, DDI2, DDIT4, DENND1A, DGKD, DHFR, DHRS3, DIAPH2, DISC1, DNA2, DNAJC9, DNMT1, DNPH1, DNTT, DOCK1, DOCK10, DOCK4, DOCK5, DPP10, DSCC1, DST, DTL, DTWD2, DTYMK, DUSP1, DUSP2, DUSP6, DUT, DYNLL1, E2F1, EBF1, EEF1B2, EEPD1, EIF3A, EIF5A, ELANE, ELL2, ELMO1, ELP4, EMILIN2, EMP1, EMP3, ENPP2, EPB41L2, EPSTI1, ERG, ESR1, ETV3, ETV6, EXOC6B, FABP5, FAM107B, FAM13A, FANCA, FANCC, FANCI, FBXL13, FBXL20, FBXW7, FCHSD2, FEN1, FER, FERMT3, FGFR1, FHIT, FHL1, FKBP4, FLT3, FNDC3B, FOS, FOSB, FOSL2, FOXO1, FRY, FTH1, FXN, GADD45A, GADD45B, GALNT14, GALNT3, GAPDH, GAS7, GCNT2, GINS2, GLRX, GLRX5, GLUL, GMNN, GNAI1, GNG11, GNG2, GNG7, GPHN, GPR137C, GPRIN3, GRAMD1B, GRB10, GRK3, GRK5, GSN, GSTP1, GYPC, H1-10, H1-2, H1-3, H1-4, H1-5, H2AC20, H2AC6, H2AX, H2AZ1, H3-3B, H3C4, H4C3, HBB, HBEGF, HCST, HDAC9, HDX, HEBP1, HELLS, HERPUD1, HGF, HHIP, HIP1, HIVEP3, HLA-DPA1, HLA-DPB1, HLA-DQA1, HLA-DQB1, HLA-DRA, HLA-DRB1, HLTF, HMGA1, HMGB1, HMGB2, HMGN2, HNRNPA2B1, HNRNPAB, HOPX, HSP90AA1, HSP90AB1, HSP90B1, HSPA5, HSPA8, HSPD1, HSPE1, HSPH1, ID2, ID3, IER2, IFI6, IFIT2, IFITM3, IGF2R, IGFBP7, IGLL1, IL12RB2, IL1RAP, IL7R, IMMP2L, INPP4B, IRF1, IRF8, ISG15, ITGA9, ITGAL, ITGB2, ITM2C, ITPR2, JAZF1, JCHAIN, JUN, JUNB, KAZN, KCNQ5, KHDRBS2, KIAA1328, KIAA1958, KIF20B, KIT, KLF2, KLF6, KNL1, KSR1, L3MBTL4, LCN6, LCP1, LDHA, LDLRAD4, LEF1, LGALS1, LGMN, LHFPL6, LIG1, LITAF, LMNA, LMNB1, LMO4, LPCAT3, LRIG1, LRMDA, LRRC26, LRRC75A, LRRC8C, LSP1, LST1, LTB, LXN, LY86, LYN, LYZ, MACC1, MAFF, MAGI3, MALRD1, MALT1, MAML2, MAN1A1, MANF, MAP2K1, MAP2K2, MAP3K8, MARCHF3, MARCKS, MARCKSL1, MASTL, MBOAT2, MCL1, MCM3, MCM4, MCM5, MCM6, MCM7, MCTP1, MCTP2, MDFIC, MDK, MDM2, MED12L, MEF2A, MEF2C, MEIS1, MICOS10, MIF, MKI67, MLLT3, MME, MMRN1, MMS22L, MOB1B, MOB3B, MPC2, MPO, MPP7, MPST, MRPL12, MRPS34, MT-CO2, MT-CO3, MT-ND5, MT2A, MTHFD1L, MTSS1, MXD3, MYADM, MYBL2, MYLK, MYO1F, MZB1, NAA38, NAALADL2, NAMPT, NASP, NAV1, NBEA, NCALD, NCAPG2, NDC1, NDUFS5, NEDD9, NEGR1, NEIL1, NFIL3, NFKB1, NFKBIA, NFKBIZ, NHSL1, NIBAN1, NIBAN3, NKAIN2, NKG7, NME1, NME4, NOP10, NPDC1, NPY, NR4A1, NUCKS1, NUCLEOLIN, NUSAP1, ODC1, ORC6, OSBPL3, P2RY14, P2RY8, PA2G4, PAG1, PALD1, PALM2AKAP2, PAM, PARP8, PAX5, PCBP3, PCLAF, PCNA, PDE3B, PDE4B, PDE4D, PDE7A, PDE9A, PDIA6, PDLIM1, PDLIM5, PDZD8, PEAK1, PECAM1, PFN1, PHGDH, PHTF1, PIK3AP1, PIK3CD, PIK3R1, PIK3R5, PIP4K2A, PITPNC1, PKIA, PKM, PLAC8, PLAGL1, PLAUR, PLCB1, PLCB4, PLD1, PLEK, PLIN2, PLK2, PLXDC2, PMAIP1, POLA1, POLE, POLE2, POLQ, POLR2L, POU2AF1, PPIA, PPIF, PPM1L, PPP1R12B, PPP1R16B, PPP2R3A, PRAG1, PRAM1, PRC1, PRDX1, PRDX2, PRELID1, PRIM2, PRKCB, PRKCE, PRKDC, PROM1, PRSS57, PSD3, PSTPIP2, PTK2, PTMA, PTPRD, PTPRE, PTTG1, PUDP, PXDN, QTMAN, RAB11FIP1, RAB27B, RAB31, RAD51AP1, RAD51B, RAN, RANBP1, RAP1GAP2, RAPGEF1, RAPGEF5, RASA3, RASD1, RBL1, RBM47, RBPMS, RCAN3, RCSD1, RETREG1, REXO2, RFX2, RFX3, RGCC, RGS2, RHOB, RIF1, RNF130, RNF220, RPL22L1, RPS6KA2, RPS6KA5, RRM1, RTTN, RUNX2, RUNX3, S100A10, S100A4, S100A6, S100Z, SACK1D, SAE1, SAMD4A, SAMSN1, SAT1, SBF2, SCD5, SCN3A, SCPEP1, SDF2L1, SDK2, SEC24D, SELL, SEMA3C, SEMA4D, SEMA6A, SERPINB1, SERPINB8, SERPINB9, SERPINE2, SFMBT2, SGPP1, SH3BGRL3, SH3BP5, SH3RF3, SIPA1L1, SKI, SLC12A6, SLC15A4, SLC2A13, SLC2A3, SLC2A5, SLC38A1, SLC39A11, SLC39A8, SLC43A2, SLC44A1, SLC66A2, SLC7A5, SLC8A1, SLCO3A1, SLCO5A1, SMC1A, SMC2, SMC4, SMIM14, SMIM24, SMYD3, SNCA, SNRPG, SNTB1, SNX25, SOD1, SORL1, SOS1, SOX4, SPECC1, SPI1, SPINK2, SPNS3, SPRED1, SPRED2, SPSB1, SRGAP3, SRGN, SRM, SSX2IP, ST3GAL6, STARD9, STAT1, STAT4, STK32B, STK33, STMN1, STS, STXBP5, SUCLG2, SULF2, SUMF1, SUPT16H, SUPT3H, SVIL, SYNGR1, SYTL3, TACC3, TAF4B, TAFA2, TAMALIN, TANC1, TANC2, TBC1D32, TCF4, TCF7L2, TENT5A, TESC, TEX14, TFDP1, TFPI, TFRC, TGFB1, TGFBR2, TIAM1, TIGAR, TIMP1, TIPARP, TLE1, TLE4, TMEM117, TMEM131L, TMEM141, TMEM14B, TMEM14C, TMEM164, TMEM200A, TMPO, TMSB10, TMSB4X, TNF, TNFAIP3, TNFAIP8, TNFRSF21, TNFSF13B, TNIK, TOMM40, TOX, TPI1, TPK1, TPM4, TPX2, TRERF1, TRH, TRIM24, TSC22D3, TSPAN14, TSPOAP1, TTC27, TTC7A, TTN, TUBA1A, TUBA1B, TUBA1C, TUBA4A, TUBB, TUBB4B, TUBB6, TXNIP, TYMS, UBAC1, UBASH3B, UBE2E2, UBE2S, UGCG, UHRF1, UROD, UST, VASH2, VASP, VCL, VIM, VPREB1, VPREB3, WDFY3, WDHD1, WDR49, WDR76, WNT9A, WRN, WWOX, YBX1, ZBTB20, ZC4H2, ZCCHC7, ZEB1, ZEB2, ZFP36, ZFP36L1, ZFP36L2, ZFYVE28, ZGRF1, ZHX3, ZMYND8, ZNF331, ZNF367, ZNF704, ZNF804A, ZSWIM5
Column: 41588_2026_2751_MOESM4_ESM.xlsx-Table_S22_-_DEA_ProB_Baseline-Supplementary_Table_22_Differential_Gene_Expression_Analysis_-Baseline_MUT_vs_Baseline_WT

Genes (904): ABCA1, ABCB1, ABCC4, ABCG1, ABHD17C, ABHD3, ABR, ABTB3, ACSL4, ACSM3, ACTB, ACTG1, ACTN1, ADARB2, ADGRE2, ADGRE5, AFF3, AHCYL2, AHNAK, AHR, AIG1, AKAP12, AKAP13, AKR1C3, ALCAM, ALDH1A1, ALOX5AP, AMMECR1, ANGPT2, ANKH, ANLN, ANO2, ANP32E, ANTXR2, ANXA1, ANXA2, AOAH, APOLD1, APP, AREG, ARHGAP10, ARHGAP11A, ARHGAP11B, ARHGAP21, ARHGAP25, ARHGAP26, ARHGAP32, ARHGAP42, ARID5B, ARL15, ARL4C, ARL6IP1, ARPP21, ARSI, ASAP1, ASF1B, ASPM, ATAD2, ATAD5, ATF3, ATF7IP2, ATP10A, ATP10D, ATP11A, ATP2B1, ATP2C1, ATP5IF1, ATP5MC1, ATP5MC3, ATP8B4, AURKB, AUTS2, AVP, BAALC, BACH2, BAHCC1, BANK1, BARD1, BASP1, BCAR3, BCL2, BHLHE40, BID, BIRC5, BLK, BLM, BLNK, BLVRB, BMP2K, BOLA3, BRCA1, BRCA2, BRIP1, BTG2, BUB1, BUB1B, C12orf75, C1QBP, C1QTNF4, CABLES1, CACYBP, CALM2, CALR, CAMK1D, CAMK2D, CAMKMT, CARD11, CARMIL1, CASK, CAST, CAT, CCDC150, CCDC200, CCDC50, CCNA2, CCNB1, CCNB2, CCND3, CCNE2, CCSER1, CCT5, CCT6A, CD22, CD24, CD44, CD48, CD52, CD63, CD69, CD74, CD79A, CD79B, CD83, CD9, CD96, CDC20, CDC25C, CDC42BPA, CDC45, CDC6, CDCA2, CDCA3, CDCA4, CDCA5, CDCA8, CDH2, CDK1, CDK4, CDKN1A, CDKN2D, CDKN3, CDR2, CDT1, CELF2, CENPA, CENPE, CENPF, CENPH, CENPK, CENPM, CENPN, CENPP, CENPU, CENPW, CENPX, CEP112, CEP128, CEP152, CEP55, CHAF1A, CHEK1, CHST11, CIITA, CIP2A, CIT, CITED2, CITED4, CKAP2L, CKS1B, CKS2, CLEC11A, CLSPN, CMTM8, COBLL1, COL24A1, COL5A1, CORO1A, CPPED1, CPQ, CRACD, CRADD, CREB5, CRIM1, CRIP1, CRMP1, CRYBG1, CSGALNACT1, CSKMT, CTDSPL, CTNNAL1, CTNNBL1, CXCR4, CYBA, CYGB, CYRIA, CYTH3, DAAM1, DACH1, DAD1, DAPP1, DDI2, DDIT4, DENND1A, DGKD, DGKH, DHFR, DHRS3, DIAPH2, DIAPH3, DISC1, DLGAP5, DNA2, DNAJA4, DNAJC9, DNM3, DNMT1, DNPH1, DNTT, DOCK1, DOCK10, DOCK4, DOCK5, DPH6, DSCC1, DST, DTL, DTYMK, DUSP1, DUSP6, DUT, DYNLL1, E2F1, E2F2, E2F7, E2F8, EBF1, ECE1, ECT2, EEF1B2, EEPD1, EIF3A, EIF5A, ELL2, ELMO1, ELP4, EMILIN2, EMP1, EMP3, ENPP2, EPB41L2, EPSTI1, ERG, ESCO2, ESR1, ETV3, ETV6, EXO1, EXOC6B, EXT1, FABP5, FAM107B, FAM111B, FAM13A, FAM43A, FANCA, FANCC, FANCD2, FANCI, FBXL20, FBXO5, FBXW7, FCHSD2, FEN1, FER, FERMT3, FGFR1, FHIT, FHL1, FKBP4, FLT3, FNDC3B, FOS, FOSB, FOSL2, FOXM1, FOXO1, FRY, FTH1, GADD45A, GADD45B, GALNT14, GALNT3, GAPDH, GAS7, GCNT2, GINS2, GLRX, GLRX5, GLUL, GMNN, GNAI1, GNG11, GNG2, GNG7, GPC6, GPHN, GPR137C, GPR176, GPRIN3, GRAMD1B, GRB10, GRK3, GRK5, GSN, GSTP1, GTSE1, GYPC, H1-1, H1-10, H1-2, H1-3, H1-4, H1-5, H2AC11, H2AC12, H2AC13, H2AC14, H2AC16, H2AC17, H2AC20, H2AC6, H2AX, H2AZ1, H2BC11, H2BC9, H3-3B, H3C10, H3C2, H3C3, H3C4, H3C7, H3C8, H4C3, H4C8, HAVCR2, HBB, HBEGF, HCST, HDAC9, HEBP1, HELLS, HERPUD1, HHIP, HIP1, HIVEP3, HJURP, HLA-DPA1, HLA-DPB1, HLA-DQA1, HLA-DQB1, HLA-DRA, HLA-DRB1, HLTF, HMGA1, HMGB1, HMGB2, HMGN2, HMGN5, HMMR, HNRNPA2B1, HNRNPAB, HRH2, HRK, HSP90AA1, HSP90AB1, HSP90B1, HSPA1A, HSPA5, HSPA8, HSPD1, HSPE1, HSPH1, ID2, ID3, IER2, IER3, IFI6, IFIT2, IFIT3, IFITM3, IGF2R, IGFBP7, IGLL1, IKZF2, IL12RB2, IL1RAP, IL7R, IMMP2L, INCENP, INPP4B, IQCJ-SCHIP1, IQGAP3, IRF1, IRF4, IRF8, ISG15, ISOC2, ITGAL, ITGB2, ITM2C, ITPR2, JAM3, JAZF1, JCHAIN, JUN, JUNB, KCNQ5, KHDRBS2, KHDRBS3, KIAA1328, KIAA1958, KIF11, KIF14, KIF15, KIF18B, KIF20B, KIF23, KIF2C, KIF4A, KIFC1, KIT, KLF2, KLF6, KNL1, KSR1, L3MBTL4, LARGE1, LCN6, LCP1, LDHA, LDLRAD4, LEF1, LGALS1, LGMN, LHFPL6, LIG1, LITAF, LMNA, LMNB1, LMO4, LPCAT3, LRFN2, LRIG1, LRRC75A, LRRC8C, LST1, LTB, LXN, LY86, LYAR, LYN, LYZ, MAD2L1, MAFF, MAGI3, MALT1, MAML2, MAN1A1, MANF, MAP2K1, MAP2K2, MAP3K8, MARCHF3, MARCKS, MARCKSL1, MASTL, MBOAT2, MCL1, MCM10, MCM3, MCM4, MCM5, MCM6, MCM7, MCTP1, MCTP2, MDFIC, MDK, MDM2, MECOM, MED12L, MEF2A, MEF2C, MEIS1, MELK, MICOS10, MIF, MKI67, MLLT3, MME, MMRN1, MMS22L, MND1, MOB1B, MOB3B, MPC2, MPO, MPP7, MPST, MRPL12, MRPS34, MS4A1, MT-CO2, MT-CO3, MT-ND5, MT1X, MT2A, MTHFD1L, MTSS1, MXD3, MYADM, MYBL2, MYC, MYLK, MZB1, NAA38, NAALADL2, NAMPT, NASP, NAV1, NBEA, NCAPG, NCAPG2, NCAPH, NDC1, NDC80, NDUFS5, NEDD9, NEGR1, NEIL1, NEK2, NFKB1, NFKBIA, NFKBIZ, NHSL1, NIBAN1, NIBAN3, NKG7, NME1, NME4, NOP10, NOS1AP, NPW, NPY, NR4A1, NR4A2, NRXN3, NUCKS1, NUCLEOLIN, NUF2, NUSAP1, OAT, ODC1, ORC1, ORC6, OSBPL3, P2RY14, P2RY8, PA2G4, PAG1, PALD1, PALM2AKAP2, PAM, PARD3, PARP8, PAX5, PBK, PCDH9, PCLAF, PCNA, PDE3B, PDE4B, PDE4D, PDE7A, PDE9A, PDIA6, PDLIM1, PDLIM5, PDZD8, PEAK1, PECAM1, PFN1, PHGDH, PHLDB2, PHTF1, PIK3AP1, PIK3CD, PIK3R1, PIK3R5, PIP4K2A, PITPNC1, PKIA, PKM, PLAC8, PLAGL1, PLAUR, PLCB1, PLCB4, PLD1, PLEK, PLEKHG1, PLIN2, PLK2, PLXDC2, PMAIP1, POLA1, POLE, POLE2, POLQ, POLR2L, POU2AF1, POU2F2, PPIA, PPIF, PPM1L, PPP1R12B, PPP1R16B, PPP2R3A, PRAG1, PRC1, PRDX1, PRDX2, PRELID1, PRIM2, PRKAR2B, PRKCA, PRKCB, PRKCE, PRKDC, PROM1, PRR11, PRSS57, PRTN3, PSD3, PSTPIP2, PTK2, PTMA, PTPRD, PTPRE, PTTG1, PUDP, PXDN, QTMAN, RAB11FIP1, RAB27B, RACGAP1, RAD51, RAD51AP1, RAD51B, RAG1, RAN, RANBP1, RAP1GAP2, RAPGEF1, RAPGEF5, RASA3, RASD1, RBL1, RBM47, RBPMS, RCAN3, RCSD1, RETREG1, REXO2, RFX2, RFX3, RGL1, RGS2, RHOB, RIF1, RNF130, RNF220, RPL22L1, RPS6KA5, RRM1, RRM2, RTTN, RUBCNL, RUNX2, RUNX3, S100A10, S100A4, S100A6, S100Z, SACK1D, SAE1, SAMD4A, SAMSN1, SAT1, SBF2, SCD5, SCN3A, SCPEP1, SDF2L1, SDK1, SDK2, SEC24D, SELL, SEMA4D, SEMA6A, SERPINB1, SERPINB8, SERPINB9, SERPINE2, SFMBT1, SFMBT2, SGPP1, SH2D4B, SH3BGRL3, SH3RF3, SHCBP1, SIPA1L1, SKA3, SKI, SLC12A6, SLC15A4, SLC2A13, SLC2A3, SLC2A5, SLC38A1, SLC39A11, SLC39A8, SLC43A2, SLC44A1, SLC66A2, SLC7A5, SLC8A1, SLC9A9, SLCO3A1, SMC1A, SMC2, SMC4, SMIM14, SMIM24, SMYD3, SNCA, SNRPG, SNTB1, SNX25, SOD1, SORL1, SOS1, SOX4, SPC24, SPC25, SPECC1, SPI1, SPINK2, SPNS3, SPRED1, SPRED2, SPSB1, SPTA1, SRGN, SRM, SSX2IP, ST3GAL6, ST6GALNAC3, STARD9, STAT1, STAT4, STIL, STK32B, STK33, STMN1, STS, STXBP5, SUCLG2, SUMF1, SUPT16H, SUPT3H, SVIL, SYNE2, SYNGR1, SYTL3, TACC3, TAF4B, TAFA2, TAMALIN, TANC1, TANC2, TBC1D32, TCF4, TCF7L2, TESC, TEX14, TFDP1, TFPI, TFRC, TGFB1, TGFBR2, TIAM1, TIGAR, TIMP1, TIPARP, TK1, TLE1, TLE4, TMEM117, TMEM131L, TMEM141, TMEM14B, TMEM14C, TMEM164, TMPO, TMSB10, TMSB4X, TNF, TNFAIP3, TNFAIP8, TNFRSF21, TNFSF13B, TNIK, TOMM40, TOP2A, TOX, TPI1, TPM4, TPST1, TPX2, TRERF1, TRIM24, TROAP, TSC22D3, TSPAN14, TSPAN5, TSPOAP1, TTC27, TTC7A, TTK, TUBA1A, TUBA1B, TUBA1C, TUBA4A, TUBB, TUBB4B, TUBB6, TXNIP, TYMS, UBAC1, UBASH3B, UBE2C, UBE2E2, UBE2S, UBE2T, UGCG, UHRF1, UROD, UST, VASH2, VASP, VCL, VIM, VPREB1, VPREB3, WDFY3, WDHD1, WDR49, WDR62, WDR76, WNT9A, WRN, WWOX, XKR6, XRCC2, YBX1, ZBTB20, ZC4H2, ZCCHC7, ZEB1, ZEB2, ZFP36, ZFP36L1, ZFP36L2, ZGRF1, ZHX3, ZMYND8, ZNF331, ZNF367, ZNF438, ZNF704, ZNF804A, ZSWIM5, ZWINT
Column: 41588_2026_2751_MOESM4_ESM.xlsx-Table_S22_-_Large_PreB_Baseline-Supplementary_Table_22_Differential_Gene_Expression_Analysis_-Baseline_MUT_vs_Baseline_WT

Genes (618): ABCA1, ABCG1, ABHD3, ABR, ABTB3, ACSL4, ACSM1, ACSM3, ACTB, ACTG1, ACTN1, ADARB2, ADGRE2, ADGRE5, AFF3, AHCYL2, AHR, AKAP12, AKAP13, AKR1C3, ALCAM, ALDH1A1, ALOX5, ALOX5AP, AMMECR1, ANKH, ANP32E, ANTXR2, ANXA1, ANXA2, APOLD1, APP, AREG, ARHGAP10, ARHGAP21, ARHGAP25, ARHGAP26, ARHGAP32, ARID5B, ARL15, ARL6IP1, ARPP21, ARSI, ASAP1, ATAD2, ATAD5, ATF3, ATF7IP2, ATP10A, ATP10D, ATP11A, ATP2B1, ATP2C1, ATP5IF1, ATP5MC1, ATP5MC3, AUTS2, AVP, BAALC, BACH2, BAHCC1, BANK1, BARD1, BASP1, BCL2, BID, BLK, BLNK, BLVRB, BMP2K, BRIP1, BTG2, C12orf75, C1QBP, C1QTNF4, CACYBP, CALM2, CALR, CAMK1D, CAMK2D, CAMKMT, CARD11, CASK, CAST, CAT, CCDC200, CCDC50, CCND3, CCT5, CCT6A, CD22, CD24, CD44, CD52, CD63, CD69, CD74, CD79A, CD79B, CD83, CD9, CD96, CDKN1A, CDKN2D, CDR2, CELF2, CENPF, CENPN, CENPP, CENPU, CEP128, CEP152, CHAF1A, CHST11, CIITA, CITED2, CKS2, CLEC11A, CMTM8, COBLL1, COL24A1, COL5A1, CORO1A, CRADD, CREB5, CRIM1, CRIP1, CRMP1, CRYBG1, CSGALNACT1, CST3, CTNNAL1, CTNNBL1, CXCR4, CYBA, CYGB, CYRIA, CYTH3, DACH1, DAD1, DDI2, DDIT4, DENND1A, DGKD, DGKH, DIAPH2, DNAJA4, DNAJC9, DNMT1, DNTT, DOCK10, DOCK4, DST, DUSP1, DUT, DYNLL1, EBF1, EEF1B2, EIF3A, EIF5A, ELL2, ELMO1, ELP4, EMILIN2, EMP3, ENPP2, EPB41L2, EPSTI1, ERG, ESR1, ETV3, ETV6, EVI5, EXOC6B, EXT1, FABP5, FAM107B, FAM13A, FAM43A, FANCI, FBXL20, FBXW7, FCHSD2, FER, FERMT3, FGFR1, FHIT, FHL1, FKBP4, FLT3, FNDC3B, FOS, FOSB, FOXO1, FTH1, GADD45A, GADD45B, GALNT14, GALNT3, GAPDH, GAS7, GLRX, GLRX5, GLUL, GMNN, GNAI1, GNG11, GNG2, GNG7, GPHN, GPR137C, GPR176, GRAMD1B, GRB10, GRK3, GRK5, GSN, GSTP1, GYPC, H1-10, H1-2, H1-3, H1-4, H1-5, H2AC20, H2AC6, H2AZ1, H3-3B, H3C2, H3C4, H4C3, HBB, HBD, HEBP1, HELLS, HERPUD1, HHIP, HIP1, HIVEP3, HLA-DPA1, HLA-DPB1, HLA-DQA1, HLA-DQB1, HLA-DRA, HLA-DRB1, HMGA1, HMGB1, HMGB2, HMGN2, HNRNPA2B1, HNRNPAB, HSP90AA1, HSP90AB1, HSP90B1, HSPA1A, HSPA5, HSPA8, HSPD1, HSPE1, HSPH1, ID2, ID3, IER2, IFI6, IFITM3, IGF2R, IGFBP7, IGLL1, IKZF2, IL12RB2, IMMP2L, INPP4B, IRF1, IRF4, ISG15, ITM2C, ITPR2, JAZF1, JUN, JUNB, KCNQ5, KHDRBS3, KIAA1328, KIAA1958, KIF20B, KLF2, KLF6, KNL1, KSR1, L3MBTL4, LCN6, LCP1, LDHA, LDLRAD4, LEF1, LGALS1, LHFPL6, LITAF, LMNB1, LMO4, LRFN2, LRIG1, LRRC75A, LRRC8C, LST1, LTB, LYN, LYZ, MACROD2, MALT1, MAML2, MAN1A1, MAP2K1, MAP2K2, MAP3K8, MARCHF3, MARCKS, MARCKSL1, MASTL, MBOAT2, MCL1, MCM5, MCM7, MCTP1, MCTP2, MDFIC, MDK, MDM2, MED12L, MEF2A, MEF2C, MICOS10, MIF, MME, MND1, MOB1B, MPC2, MPO, MPP7, MPST, MRPL12, MRPS34, MT-CO2, MT-CO3, MT-ND5, MT1X, MTHFD1L, MTSS1, MXD3, MYADM, MYBL2, MYLK, MZB1, NAA38, NAMPT, NASP, NAV1, NBEA, NDUFS5, NEDD4L, NEIL1, NFKB1, NFKBIA, NFKBIZ, NHSL1, NIBAN1, NIBAN3, NME1, NME4, NOP10, NPY, NR4A1, NRXN3, NUCKS1, NUCLEOLIN, ODC1, OSBPL3, P2RY14, P2RY8, PA2G4, PAG1, PALD1, PALM2AKAP2, PAM, PARD3, PARP8, PAX5, PCDH9, PCLAF, PDE3B, PDE4B, PDE4D, PDE7A, PDE9A, PDIA6, PDLIM1, PDZD8, PEAK1, PECAM1, PFN1, PHTF1, PIK3AP1, PIK3CD, PIK3R1, PIK3R5, PIP4K2A, PITPNC1, PKIA, PKM, PLAC8, PLCB1, PLCB4, PLEKHG1, PLIN2, PLXDC2, PMAIP1, POLA1, POLE, POLR2L, POU2AF1, POU2F2, PPIA, PPM1L, PPP1R12B, PPP1R16B, PPP2R3A, PRC1, PRDX1, PRDX2, PRELID1, PRIM2, PRKCB, PRKCE, PRKDC, PRSS57, PRTN3, PSD3, PTK2, PTMA, PTPRD, PTPRE, PTTG1, PXDN, QTMAN, RAB11FIP1, RAD51B, RAG1, RAN, RANBP1, RAP1GAP2, RAPGEF1, RAPGEF5, RASA3, RBMS3, RCSD1, RETREG1, REXO2, RFX2, RFX3, RGS2, RHOB, RIF1, RNF130, RNF220, RPL22L1, RPS6KA5, RRM1, RTTN, RUBCNL, RUNX2, RUNX3, S100A4, S100A6, SAE1, SAMD4A, SAT1, SBF2, SCPEP1, SDK2, SEC24D, SEMA4D, SEMA6A, SERPINB1, SERPINB9, SFMBT1, SFMBT2, SH2D4B, SH3BGRL3, SH3RF3, SIPA1L1, SKI, SLC12A6, SLC2A13, SLC2A3, SLC2A5, SLC38A1, SLC39A8, SLC43A2, SLC44A1, SLC66A2, SLC7A5, SLC8A1, SLC9A9, SMC1A, SMC2, SMC4, SMIM14, SMIM24, SMYD3, SNCA, SNRPG, SNTB1, SNX25, SOD1, SORL1, SOS1, SOX4, SPI1, SPRED2, SPSB1, SPTA1, SRGN, ST3GAL6, ST6GALNAC3, STARD9, STAT1, STK32B, STMN1, STXBP5, SUCLG2, SUMF1, SUPT16H, SUPT3H, SVIL, SYNGR1, SYTL3, TACC3, TAF4B, TAFA2, TAMALIN, TBC1D32, TCF4, TCF7L2, TEX14, TFDP1, TFRC, TGFB1, TGFBR2, TIAM1, TIGAR, TIPARP, TLE1, TLE4, TMEM131L, TMEM141, TMEM14B, TMEM14C, TMEM164, TMPO, TMSB10, TMSB4X, TNF, TNFAIP3, TNFRSF21, TNIK, TOMM40, TOX, TPI1, TPM4, TPST1, TRERF1, TRIM24, TSC22D3, TSPAN14, TSPAN5, TSPOAP1, TTC27, TTC7A, TUBA1A, TUBA1B, TUBA1C, TUBA4A, TUBB, TUBB4B, TUBB6, TXNIP, TYMS, UBASH3B, UBE2E2, UBE2S, UGCG, UHRF1, UROD, UST, VCL, VIM, VPREB1, VPREB3, WDFY3, WDR49, WNT9A, WRN, WWOX, YBX1, ZBTB20, ZC4H2, ZCCHC7, ZEB1, ZEB2, ZFP36, ZFP36L1, ZFP36L2, ZHX3, ZMYND8, ZNF331, ZNF367, ZNF704, ZNF804A
Column: 41588_2026_2751_MOESM4_ESM.xlsx-Table_S22_-_Small_PreB_Baseline-Supplementary_Table_22_Differential_Gene_Expression_Analysis_-Baseline_MUT_vs_Baseline_WT

Genes (851): ABCA1, ABCC4, ABCG1, ABHD17C, ABHD3, ABTB3, ACSL4, ACSM3, ACTB, ACTG1, ACTN1, ADARB2, ADGRE2, ADGRE5, AFF3, AHCYL2, AHR, AIG1, AKAP12, AKAP13, AKR1C3, ALCAM, ALOX5AP, AMMECR1, ANGPT2, ANKH, ANLN, ANP32E, ANTXR2, ANXA1, ANXA2, AOAH, APOLD1, APP, ARHGAP10, ARHGAP11A, ARHGAP11B, ARHGAP21, ARHGAP25, ARHGAP26, ARHGAP32, ARID5B, ARL15, ARL4C, ARL6IP1, ARPP21, ASAP1, ASF1B, ASPM, ATAD2, ATAD5, ATF3, ATF7IP2, ATP10A, ATP11A, ATP2B1, ATP2C1, ATP5IF1, ATP5MC1, ATP5MC3, AURKB, AUTS2, BAALC, BACH2, BAHCC1, BANK1, BARD1, BASP1, BBS9, BCAR3, BCL2, BID, BIRC5, BLK, BLM, BLNK, BMP2K, BOLA3, BRCA1, BRCA2, BRIP1, BTG2, BUB1, BUB1B, C12orf75, C1QBP, C1QTNF4, CACYBP, CALM2, CALR, CAMK1D, CAMK2D, CAMKMT, CARD11, CARMIL1, CASK, CAST, CAT, CCDC112, CCDC150, CCDC50, CCDC7, CCNA2, CCNB1, CCNB2, CCND3, CCNE2, CCSER1, CCT5, CCT6A, CD22, CD24, CD44, CD48, CD52, CD63, CD69, CD74, CD79A, CD79B, CD83, CD9, CD96, CDC20, CDC25C, CDC42BPA, CDC45, CDC6, CDCA2, CDCA3, CDCA4, CDCA5, CDCA8, CDH2, CDK1, CDK4, CDKN1A, CDKN2D, CDKN3, CDR2, CDT1, CELF2, CENPA, CENPE, CENPF, CENPH, CENPK, CENPM, CENPN, CENPP, CENPU, CENPW, CENPX, CEP112, CEP128, CEP152, CEP55, CHAF1A, CHEK1, CHST11, CIITA, CIP2A, CIT, CITED2, CITED4, CKAP2L, CKS1B, CKS2, CLEC11A, CLSPN, CLSTN2, CMTM8, COBLL1, COL24A1, COL5A1, CORO1A, CPPED1, CPQ, CRACD, CRADD, CREB5, CRIM1, CRIP1, CRYBG1, CSGALNACT1, CSKMT, CTDSPL, CTNNAL1, CTNNBL1, CUBN, CXCR4, CYBA, CYGB, CYRIA, CYTH3, DAAM1, DACH1, DAD1, DAPP1, DDI2, DDIT4, DENND1A, DEPDC1, DGKD, DGKH, DHFR, DHRS3, DIAPH2, DIAPH3, DISC1, DLGAP5, DNA2, DNAJC9, DNMT1, DNPH1, DNTT, DOCK1, DOCK10, DPH6, DSCC1, DST, DTL, DTYMK, DUSP1, DUSP6, DUT, DYNLL1, E2F1, E2F2, E2F7, E2F8, EBF1, ECT2, EEF1B2, EEPD1, EIF3A, EIF5A, ELL2, ELMO1, ELOVL7, ELP4, EMP3, ENPP2, EPB41L2, EPSTI1, ERG, ESCO2, ESR1, ETV3, ETV6, EXO1, EXOC6B, FABP5, FAM107B, FAM111B, FAM13A, FANCA, FANCC, FANCD2, FANCI, FBXL20, FBXO5, FBXW7, FCHSD2, FEN1, FER, FERMT3, FGF13, FGFR1, FHIT, FHL1, FKBP4, FLT3, FNDC3B, FOS, FOXM1, FOXO1, FTH1, FXN, GADD45A, GADD45B, GALNT14, GALNT3, GAPDH, GAS7, GCNT2, GINS2, GLRX, GLRX5, GLUL, GMNN, GNAI1, GNG11, GNG2, GNG7, GPC6, GPHN, GPR137C, GPR176, GPRIN3, GRAMD1B, GRB10, GRK3, GRK5, GSN, GSTP1, GTSE1, GYPC, H1-10, H1-2, H1-3, H1-4, H1-5, H2AC11, H2AC12, H2AC13, H2AC14, H2AC16, H2AC17, H2AC20, H2AC6, H2AX, H2AZ1, H2BC11, H2BC9, H3-3B, H3C10, H3C2, H3C3, H3C4, H3C7, H3C8, H4C3, H4C8, HBB, HDAC9, HEBP1, HELLS, HERPUD1, HHIP, HIP1, HIVEP3, HJURP, HLA-DPA1, HLA-DPB1, HLA-DQA1, HLA-DQB1, HLA-DRA, HLA-DRB1, HLTF, HMBS, HMGA1, HMGB1, HMGB2, HMGN2, HMGN5, HMMR, HNRNPA2B1, HNRNPAB, HRH2, HRK, HSP90AA1, HSP90AB1, HSP90B1, HSPA5, HSPA8, HSPD1, HSPE1, HSPH1, ID2, ID3, IER2, IFI27, IFI6, IFIT2, IFIT3, IFITM3, IGF2R, IGFBP7, IGLL1, IKZF2, IL12RB2, IL1RAP, IL7R, IMMP2L, INCENP, INPP4B, IQCJ-SCHIP1, IQGAP3, IRF1, IRF4, IRF8, ISG15, ISOC2, ITGAL, ITGB2, ITM2C, ITPR2, JUN, JUNB, KAZN, KCNQ5, KHDRBS2, KHDRBS3, KIAA0825, KIAA1328, KIAA1958, KIF11, KIF14, KIF15, KIF18B, KIF20B, KIF23, KIF2C, KIF4A, KIFC1, KLF2, KLF6, KNL1, KSR1, L3MBTL4, LCN6, LCP1, LDHA, LDLRAD4, LEF1, LGMN, LHFPL6, LIG1, LITAF, LMNB1, LMO4, LPCAT3, LRFN2, LRIG1, LRRC75A, LRRC8C, LSP1, LST1, LTB, LY86, LYAR, LYN, MAD2L1, MALRD1, MALT1, MAML2, MAN1A1, MANF, MAP2K1, MAP2K2, MAP3K8, MARCHF3, MARCKS, MARCKSL1, MASTL, MBOAT2, MCL1, MCM10, MCM3, MCM4, MCM5, MCM6, MCM7, MCTP1, MCTP2, MDFIC, MDK, MDM2, MECOM, MED12L, MEF2A, MEF2C, MEIS1, MELK, MICOS10, MIF, MKI67, MLLT3, MME, MMS22L, MND1, MOB1B, MPC2, MPO, MPP7, MPST, MRPL12, MRPS34, MS4A1, MT-CO2, MT-CO3, MT-ND5, MT1X, MT2A, MTHFD1L, MTSS1, MXD3, MYADM, MYBL2, MYC, MYLK, MZB1, NAA38, NAALADL2, NAMPT, NASP, NAV1, NBEA, NCALD, NCAPG, NCAPG2, NCAPH, NDC1, NDC80, NDUFS5, NEDD9, NEGR1, NEIL1, NEK2, NFKB1, NFKBIA, NFKBIZ, NHSL1, NIBAN1, NIBAN3, NKG7, NME1, NME4, NOP10, NPY, NRXN3, NUCKS1, NUCLEOLIN, NUF2, NUSAP1, ODC1, ORC1, ORC6, OSBPL3, OTULINL, P2RY14, P2RY8, PA2G4, PAG1, PALM2AKAP2, PAM, PARD3, PARP8, PAX5, PBK, PCLAF, PCNA, PDE3B, PDE4B, PDE4D, PDE7A, PDE9A, PDIA6, PDLIM1, PDLIM5, PDZD8, PEAK1, PECAM1, PFN1, PHGDH, PHLDB2, PHTF1, PIK3AP1, PIK3CD, PIK3R1, PIP4K2A, PITPNC1, PKIA, PKM, PLAC8, PLAGL1, PLCB1, PLCB4, PLEK, PLIN2, PLK1, PLK2, PLXDC2, PMAIP1, POLA1, POLE, POLE2, POLQ, POLR2L, POU2AF1, PPIA, PPIF, PPM1L, PPP1R12B, PPP1R16B, PRC1, PRDX1, PRDX2, PRELID1, PRIM2, PRKAR2B, PRKCA, PRKCB, PRKCE, PRKDC, PROM1, PRR11, PRSS57, PSD3, PSTPIP2, PTK2, PTMA, PTMS, PTPRD, PTPRE, PTPRJ, PTTG1, PUDP, PXDN, QTMAN, RAB11FIP1, RAB27B, RACGAP1, RAD51, RAD51AP1, RAD51B, RAG1, RAN, RANBP1, RAP1GAP2, RAPGEF1, RAPGEF5, RASA3, RBL1, RCAN3, RCSD1, RETREG1, REXO2, RFX2, RFX3, RHOB, RIF1, RNF130, RNF220, RPL22L1, RPS6KA2, RPS6KA5, RRM1, RRM2, RTKN2, RTTN, RUBCNL, RUNX2, RUNX3, S100A10, S100A4, S100A6, S100Z, SACK1D, SAE1, SAMD4A, SAT1, SBF2, SCD5, SCN3A, SCPEP1, SDF2L1, SDK1, SDK2, SEC24D, SELL, SEMA4D, SEMA6A, SERPINB1, SERPINB9, SFMBT1, SFMBT2, SGPP1, SH2D4B, SH3BGRL3, SH3RF3, SHCBP1, SIPA1L1, SKA3, SLC12A6, SLC15A4, SLC2A1, SLC2A13, SLC2A3, SLC2A5, SLC38A1, SLC39A11, SLC39A8, SLC43A2, SLC44A1, SLC66A2, SLC7A5, SLC8A1, SLC9A9, SLCO3A1, SLCO5A1, SMC1A, SMC2, SMC4, SMIM14, SMIM24, SMYD3, SNCA, SNRPG, SNTB1, SNX25, SOD1, SORL1, SOS1, SOX4, SPC24, SPC25, SPECC1, SPI1, SPINK2, SPNS3, SPRED1, SPRED2, SPSB1, SRGN, SRM, SSX2IP, ST3GAL6, ST6GALNAC3, STARD9, STAT1, STAT4, STIL, STK32B, STK33, STMN1, STS, STXBP5, SUCLG2, SUMF1, SUPT16H, SUPT3H, SVIL, SYNE2, SYNGR1, TACC3, TAF4B, TAFA2, TANC2, TBC1D32, TCF4, TCF7L2, TESC, TEX14, TFDP1, TFPI, TFRC, TGFB1, TGFBR2, TIAM1, TIGAR, TIPARP, TK1, TLE4, TMEM117, TMEM131L, TMEM141, TMEM14B, TMEM14C, TMEM164, TMPO, TMSB10, TMSB4X, TNF, TNFAIP3, TNFAIP8, TNFRSF21, TNFSF13B, TNIK, TOMM40, TOP2A, TOX, TPI1, TPM4, TPST1, TPX2, TRERF1, TRIM24, TROAP, TSC22D3, TSPAN14, TSPOAP1, TST, TTC27, TTC7A, TTK, TUBA1A, TUBA1B, TUBA1C, TUBA4A, TUBB, TUBB4B, TUBB6, TXNIP, TYMS, UBAC1, UBASH3B, UBE2C, UBE2E2, UBE2S, UBE2T, UGCG, UHRF1, UNG, UROD, UST, VASP, VCL, VIM, VPREB1, VPREB3, WDFY3, WDHD1, WDR49, WDR62, WDR76, WNT9A, WRN, WWOX, XRCC2, YBX1, ZBTB20, ZC4H2, ZCCHC7, ZEB1, ZEB2, ZFP36, ZFP36L1, ZFP36L2, ZFPM2, ZGRF1, ZHX3, ZMYND8, ZNF331, ZNF367, ZNF438, ZNF704, ZNF804A, ZSWIM5, ZWINT
Column: 41588_2026_2751_MOESM4_ESM.xlsx-Table_S23_-_DEA_LargePreB_IFNa-Supplementary_Table_23_Differential_Gene_Expression_Analysis_-_IFNa-treated_MUT_vs_IFNa-treated_WT

Paper: PMC13754601 (part 11 of 19)
